Paper: PMC11858877
Source: Rummagene, which extracts columns of genes from supplementary tables. Genes are given as human symbols even where the study used another organism, and not in the table's order.

Column: v1.xml-Table_1-Unnamed_0
Genes (24): CD44, DCN, FGF2, GPC3, GPC4, HNRNPH1, HSPG2, ITGA2, ITGA5, ITGA6, ITGAV, ITGB1, ITGB4, ITGB5, NRP1, PARP1, PRMT1, RPL6, RPS19, SDC1, SDC2, SDC3, SDC4, THBS1
